Paper: PMC12357565
Source: Rummagene, which extracts columns of genes from supplementary tables. Genes are given as human symbols even where the study used another organism, and not in the table's order.

Column: dddt-19-6925.nxml-Table_3-Orthologs_Homo_sapiens
Genes (20): NFKB1, RPS6KB1, GABBR1, UBB, HDAC1, EIF4E1B, RIPK1, IRS1, MCC, SLC7A5, BTRC, HIF1A, GLUL, PIK3C3, PTEN, CASP3, CYCS, HRAS, TGIF2, GABARAP
